Gene lists read by software from the paper's tables and supplementary files (Rummagene). Names were converted to human gene symbols, whatever the organism studied; row order is not kept.

Genes (8): ACTB, FSHB, GAPDH, GNRH1, LHB, PDYN, PPIC, TAC3
Column: ab5c01018.nxml-1-gene

Paper: PMC12892238
